Source: Rummagene, which extracts columns of genes from supplementary tables. Genes are given as human symbols even where the study used another organism, and not in the table's order.

Genes (6): SERPINE2 TNFRSF1B LOXL2 MMP9 IL6 PPIA
Column: v1.xml-Table_2-Gene

Paper: PMC13521214
